Source: Rummagene, which extracts columns of genes from supplementary tables. Genes are given as human symbols even where the study used another organism, and not in the table's order.

Genes (20): C7 C6 BBS9 POLR3H C5 CKLF POLR3F C9 PLAC8 SUPT20H CD82 C3 MIEN1 C12orf57 POLR3G C4A C2 NUCLEOLIN POLR3E TBL1XR1
Column: elife-48311-fig5-data1.xlsx-REMS_control-Unnamed_0; elife-48311-fig5-data1.xlsx-AW_control-Unnamed_0
Caption: source data for correlation maps and graph

Paper: PMC6703899
